Paper: PMC12273238
Gene lists read by software from the paper's tables and supplementary files (Rummagene). Names were converted to human gene symbols, whatever the organism studied; row order is not kept.

Column: 13059_2025_3681_MOESM2_ESM.xlsx-Table_S2B_RNA_genes-Gene
Genes (613): AADACL3 ACSBG2 ACTL8 ADAM12 ADAM32 ADCY4 ADGRD1 ADGRL4 ADM ADRA1A ADRA2A AFP AGMO AJUBA AK8 AKNA AKR1C2 AKR1C3 ALDH1A2 ALDH1L2 ALOX15B ALOXE3 ALPG ALPK2 ALPK3 ALPP ANGPT1 ANKRD1 ANKRD30B ANKRD34B ANKRD35 ANKRD7 ANXA1 AOC1 APC2 APELA APOLD1 ARGFX ARHGAP25 ARHGDIB ARRDC4 ASB18 ASB9 ASPG ATF3 ATF5 ATP8B3 ATP8B4 BBOX1 BCL2L10 BEST2 BMP5 BORCS8-MEF2B BST2 BTG2 C17orf107 C19orf18 C1GALT1C1L C22orf42 C4orf50 C5 C5AR2 C5orf63 CALCA CALCRL CALHM5 CARD6 CAT CAV2 CBLN4 CBR3 CBX4 CCDC148 CCDC169-SOHLH2 CCDC172 CCDC194 CCDC196 CCDC92 CCL26 CCL28 CCNP CCT6B CD163L1 CD177 CD19 CD300A CD72 CD8A CDC42EP1 CDKN1A CEBPB CER1 CFAP300 CFAP97D2 CFLAR CH25H CHAC1 CHCHD2 CHP2 CHRND CISH CLDN1 CLIC6 CLIP4 CMYA5 CNPY1 COL2A1 COL3A1 COL6A5 CP CPNE5 CRHBP CRYGD CST1 CST6 CTCFL CTH CTHRC1 CTSF CUZD1 CXCR2 CYP1B1 CYP26A1 CYP2B6 CYP4V2 DAZL DCDC1 DCDC2 DDIT3 DDIT4 DEFB109B DENND2D DHRS2 DLX1 DLX2 DNAH10 DNAJA4 DNMBP DPPA3 DUSP29 DUSP8 EBF3 EBF4 EFCAB13 EFCC1 EGFLAM EGR3 EHHADH EIPR1 ENPP2 ENPP6 ERBB4 ERG ERMN ERVH48-1 EYA1 F5 F7 FABP5 FAIM2 FAM107A FAM163A FAM167A FAM216B FAM24B FBLL1 FBP2 FBXO15 FETUB FGF18 FGF21 FGF8 FILIP1 FLI1 FMO2 FMO3 FMOD FOXI2 FOXI3 FOXL2 FOXL2NB FREM3 FSIP2 FST G0S2 GABRA1 GAD1 GAD2 GADD45G GALNT9 GBGT1 GBX2 GCNT4 GDF3 GFY GJA4 GJA5 GJB3 GLIPR1L2 GLTP GMNC GPR37 GPR75 GRIA1 GSAP GSTM5 GSTT2 H1-0 H1-1 H2AC11 H2AC13 H2AC16 H2BC1 H2BC3 H3-7 H3C1 H3C3 HAP1 HAS2 HDAC9 HENMT1 HES3 HES4 HEY2 HGF HHIP HHLA1 HJV HMGCS1 HNMT HORMAD2 HPCAL4 HPDL HPS3 HRK HS3ST5 HSF5 HSFX2 HSPA1B HSPA8 HTR1D HTR2C ID2 ID4 IDI1 IGFBP3 IGFBP5 IGFL4 IGSF11 IL12A IL20RB IL2RB INHBE INPP5D INS-IGF2 INSC INSIG1 INSM1 IP6K3 IPCEF1 IQSEC2 IRX1 IRX2 IRX4 IRX5 ISL2 ISLR2 ITGA8 ITPRID1 IZUMO2 KBTBD12 KCNF1 KCNH4 KCNH5 KCNJ2 KCNJ6 KCNV1 KCTD19 KDM6B KLF10 KLF11 KLF18 KLF9 KLHL33 KLHL34 KLK4 LAMP3 LAPTM5 LDHC LEF1 LEFTY1 LEFTY2 LGI4 LHX5 LHX8 LIX1 LOC101927375 LOC105370092 LOC124900173 LOC124900192 LOC124900275 LOC124900837 LOC124901689 LOC124905564 LOC124906498 LOC124906971 LOC124908533 LOC128125814 LOC128966784 LONRF2 LRATD1 LRP1B LRRC15 LRRC3 LRRC36 LRRC61 LRRN3 LTBR LTF LUM LUZP2 M1AP MADCAM1 MAEL MAF MAGEA4 MALL MAP1LC3C MAP2 MAP7D2 MAPK8IP2 MB MCTS2 MED18 MEF2B MEIOB MEIS2 MEOX1 MEST METTL24 MGARP MKX MLLT11 MMP9 MNS1 MOS MOV10L1 MOXD1 MRC1 MROH5 MROH9 MSMO1 MSX2 MT1E MT1F MT1G MT1H MT2A MUC19 MUC4 MUC8 MYB MYBPHL MYL6 MYORG MYOT MYOZ1 NBPF1 NDST3 NECTIN4 NEURL1 NGF NHLH1 NLRP14 NLRP4 NME8 NMU NODAL NPFFR2 NPHS1 NPTX1 NR2F1 NR2F2 NR4A2 NTN5 NTS NUAK2 NUDT19 OAF OAS2 ODAD4 OLIG3 OOEP OR2B2 OR2B6 OR52A1 OTOGL P2RX2 P2RX6 P2RY12 P2RY13 P2RY2 P3H2 PAPLN PARP15 PAX3 PCDH10 PCDH11X PCDH20 PCDH8 PCDHB1 PCSK2 PDCL2 PENK PER3 PEX5L PFN4 PHLDA1 PIWIL2 PKHD1L1 PKP1 PKP3 PLA2G3 PLAAT5 PLD6 PLK2 PLVAP PNCK PNMA2 POF1B PON1 PON3 POTEC POTEE POTEF POU3F4 POU6F2 PPP1R3C PRAM1 PRDM1 PRKN PRR16 PRRX1 PRSS21 PRTG PSORS1C2 PTAFR PTCHD4 PTGFR PTPN20 PTPRE QNG1 RALYL RASGRF1 RASSF9 RBM24 RGN RGS16 RGS22 RHBDL1 RNF148 RNF212 RP1L1 RPL22L1 RPS26 RTL1 RUFY4 S100A4 SAMD9 SCARA5 SCARF2 SCD5 SCN2A SCN4A SCNN1G SCRG1 SCRT2 SDK2 SDR42E1 SDSL SERPINB5 SERPINB9 SERPINE1 SEZ6L SFN SGCA SGCD SGCG SGK2 SGPP2 SHC2 SIGLEC6 SIT1 SKAP1 SLA SLC12A3 SLC1A4 SLC26A7 SLC30A1 SLC30A10 SLC30A2 SLC30A8 SLC34A2 SLC35D3 SLC5A4 SLC5A8 SLC7A11 SLC7A14 SLCO1B1 SLCO6A1 SMAD7 SMC1B SMIM10 SMIM24 SNTG1 SOCS2 SOHLH2 SORCS3 SOX21 SOX30 SOX6 SP5 SP8 SPACA4 SPAG6 SPATA16 SPEF2 SPINK1 SPINK5 SPN SPOCK3 SPX SSBP2 STC1 STC2 TBC1D2 TBC1D9 TBX2 TCEAL6 TCL1A TCP11X2 TDRD1 TDRD10 TEKT5 TENM1 TENT5D TFAP2A TFAP2B THRB TLR4 TM4SF18 TMEM114 TMEM132E TMIE TNNI3 TPH2 TPRG1 TRAF1 TRDN TRIB3 TRIM4 TRPM2 TSC22D3 TSGA10IP TSPEAR TSPYL5 TSTD1 TTC22 TUBA8 TUBB6 TWIST1 TXNIP UBE2QL1 ULBP1 UNC45B VCAM1 VEGFA VIT VSTM5 VSX1 WDR97 WNT3 WNT5B ZCCHC12 ZDBF2 ZEB2 ZFP2 ZFP3 ZFP57 ZFP69B ZMAT1 ZNF208 ZNF229 ZNF248 ZNF257 ZNF285 ZNF311 ZNF341 ZNF365 ZNF439 ZNF441 ZNF492 ZNF502 ZNF516 ZNF558 ZNF560 ZNF676 ZNF723 ZNF729 ZNF763 ZNF98 ZNF99 ZXDA
